Paper: PMC7665362
Gene lists read by software from the paper's tables and supplementary files (Rummagene). Names were converted to human gene symbols, whatever the organism studied; row order is not kept.

Column: bbaa235.nxml--Hub_gene
Genes (5): VEGFA, CD44, ICAM1, MMP9, AKT1
